Paper: PMC10785147
Source: Rummagene, which extracts columns of genes from supplementary tables. Genes are given as human symbols even where the study used another organism, and not in the table's order.

Column: mmc1.docx-0-Sample_Code
Caption: Multimedia component 1
Genes (12): C12orf57, C2, C3, C4A, C5, C6, C7, C9, CD80, ENPP3, NDUFA2, PLEKHM1
